Gene lists read by software from the paper's tables and supplementary files (Rummagene). Names were converted to human gene symbols, whatever the organism studied; row order is not kept.

Genes (89): ADH1A SORL1 MDFIC EIF2B4 REST TFEC HNF4G WNT3 PHC2 TCF4 CBX4 EPHX2 PTCD1 FOXP1 CRHR1 POLR2B MSH3 NSF NFAT5 ELAVL4 ARID5B BTN3A2 FURIN ZIC1 LRP8 PPA2 ARL3 MAPT NFIA RGS12 BTN3A3 GAPVD1 SEC61B ADH1C ADH1B ADH7 NR4A3 ZNF423 BCL11A RASGRF2 FYN DCC METTL15 HLA-A SPI1 BDNF DRD2 SLC24A3 RBKS SEMA6D PTPRF RFC1 DPP6 IGFBP7 TOX CNNM2 REV3L CDH8 HYI RUNX1T1 NEGR1 FNBP4 SPINK2 BIRC6 PLXNA2 MRPL33 KCNJ3 BLM KRT8 NQO1 NCAM1 ATXN2L PPM1G ERCC4 CLU EIF4E GCKR SOX7 PDE4B TTC27 TSPAN5 MTMR9 WWP2 GTF3C2 NT5C2 PCDH7 DHX38 BLK MYBPC3
Column: aging-12-102812-s004..xlsx-Table_S3-Unnamed_1
Caption: SNPs, corresponding to 89 target genes, such as PHC2, HYI, PTPRF, ELAVL4, and LRP8 (**Supplementary Table 3**)

Genes (141): CYP7B1 PTPRF PPM1G EBNA1BP2 FPGT-TNNI3K ZNF513 OTUD6B PODN LRRC37A2 ATXN2L TET2 LRP8 BTN3A2 NQO1 NSF DRD2 ZNF705D FAM86B2 SH3PXD2A SIX3 EPHX2 ARL3 POLR2B CACNG1 NRBP1 KANSL1 BARHL2 ZNF362 MAPT IFT172 NFAT5 DCC ZNF512 TRIM27 TCF4 RFC1 LRRC37A RASGRF2 TOX CCDC167 CLN3 RP1L1 RHOH PKD1L3 TENM2 PIH1D2 NT5C2 ZSCAN31 GNA12 WWP2 PSD BLK LRPPRC CYP17A1 EIF3C BPTF ADH1C NCAM1 NOA1 CLU ELAVL4 KPNA2 ARHGAP27 CCN6 SEMA6D GCKR PCDH7 EFCAB13 REV3L ADH7 CADM2 CSMD2 SLC9A2 ZIC4 ADH1B OR2J3 SLC60A2 SLC68A1 MTHFD1L FOXP2 SBK1 TMEM161B PLET1 RANBP17 BTN1A1 SPATA31H1 FMNL1 HAS3 PHC2 REST LDB1 FGF8 NFATC2IP MAGOH GAPVD1 MPV17 GBF1 SOX7 MSRA FAM86B1 SULT1A1 ZNF655 FYN SLC4A1AP CRHR1 CNNM2 CALHM3 CARD11 ARHGAP10 SDK1 NEGR1 CLEC18A IL27 TUFM BANK1 PLEKHM1 CDH8 ARID5B SUFU XKR6 CYB5R5 MTMR9 PDE4B PINX1 SNX17 SND1 WBP1L C8orf74 SLC4A10 NOB1 MSANTD1 EIF3CL C10orf95 TTC29 CCDC170 ARPC1A BORCS7 WNT3 PLEKHG1 KLB FOXP1
Column: aging-12-102812-s005..xlsx-Table_S2-Unnamed_1
Caption: detected, corresponding to 162 target genes, such as ADH1B, ADH1C, DCC, ARHGAP10 and ARHGAP27 (**Supplementary Table 2**)

Paper: PMC7066886
